Paper: PMC13685116
Source: Rummagene, which extracts columns of genes from supplementary tables. Genes are given as human symbols even where the study used another organism, and not in the table's order.

Column: 12864_2026_13228_MOESM1_ESM.docx-0-Symbol
Genes (6): GLUD1, ALDH2, SLC17A1, NDUFS2, COX5A, NDUFS8

Column: 12864_2026_13228_MOESM1_ESM.docx-4-Name
Genes (18): ALDH2, NDUFS8, AGPAT2, SLC26A1, GOT2, ACADS, CS, FECH, GLUD1, ACADM, NDUFS2, GUSB, APOE, SLC17A1, COX5A, ECHS1, IVD, DECR1
